Paper: PMC9624057
Gene lists read by software from the paper's tables and supplementary files (Rummagene). Names were converted to human gene symbols, whatever the organism studied; row order is not kept.

Column: 12986_2022_Article_708.nxml--Gene_id; 12986_2022_Article_708.nxml--Gene_name
Caption: CT image at the third lumbar vertebra were shown in Additional File 2: Table S**1**  Top 10 downregulated mRNAs and top 10 upregulated mRNAs in SAT compared to VATWT1NKX2-3WT1-ASIGHG4IGLV2-11CBLN4PKHD1L1P2RX2PSG2IGLV3-19SIM1IRX5TBX5IRX1ALX1HOXC10HOXC-AS3CDH12TBX5-AS1HOXC-AS1
Genes (13): ALX1, CBLN4, CDH12, HOXC10, IRX1, IRX5, NKX2-3, P2RX2, PKHD1L1, PSG2, SIM1, TBX5, WT1

Column: 12986_2022_708_MOESM2_ESM.docx-1-Name
Caption: according to the manufacturer’s instructions and the relative fold change was calculated by the **2**  Additional File 2. Table S1: Patients’ characteristics for RNA sequencing. Table S2: Primer Sequences used for qRT-PCR. Table S3: Clinical Characteristics of 61 cachectic patients
Genes (7): FABP4, GAPDH, IRX1, LIPE, PNPLA2, PRDM16, UCP1
